Source: Rummagene, which extracts columns of genes from supplementary tables. Genes are given as human symbols even where the study used another organism, and not in the table's order.

Genes (25): IFNGR2 CCR2 CD40 IL1R1 IL10RA CCR1 IL6R LTBR IL1R2 IL13RA1 CXCR2 CXCR1 CSF2RA IL1RAP IL2RB CSF3R IL21R CCR5 TNFRSF1A FLT3 IL10RB IFNAR1 IL12RB1 IFNAR2 IL12RB2
Column: fimmu-10-00907.nxml--HGNC_symbol
Caption: CXCR2 production, further suggesting alteration in chemokine and chemokine receptor interaction in innate immunity (**Table 2**)  Expression level changes of chemokine receptor genes after weight loss in the diet groupIL2RBIL12RB2IL12RB1CCR5IL21RIL10RACCR2IFNAR2CD40IL10RBCSF2RAIFNGR2IL6RIFNAR1TNFRSF1ALTBRIL1R2FLT3CSF3RIL13RA1CCR1CXCR1IL1RAPCXCR2IL1R1

Genes (2354): STEAP4 FPR2 CFAP45 SKA2 CD247 PABPC1L DUSP18 RECQL4 EVI5 NACA POLR1D PLSCR4 MCC JMJD1C ALPK1 ANP32E HEG1 NINJ1 CEP295NL SUCLG1 ACAA2 PSMG2 RAP2A SLC2A1 MIDN CD3G SUSD6 ERCC2 ANXA9 SIGLEC9 CDC42EP3 QPCT PPP4R1 KRT1 COMMD8 PISD TTLL4 CCDC82 PTPRA CHST12 HAUS4 TPST1 TMEM126B IDS TXN2 PLAC8 RSRC1 IMPDH1 IFNK VPS13A KIF15 MRPS23 ZNF146 MPHOSPH6 PPDPF IDH2 CSDE1 MTMR10 MRPL47 SLC15A3 CMC1 ACACA ODF2L RALA RSPH3 LARGE2 TFEB CR1L NETO1 ACOXL ENPP4 KDM6A VRK2 RCN2 SLC1A7 HNRNPL B4GALT3 IGF1R KY RPL24 GATA1 UROD P2RY1 ATP5PO NTSR1 MAP3K1 C1orf21 HIKESHI ZHX1 ACP1 IVNS1ABP CAMKK2 MYO1B PTPN4 ATP5F1C TOP2A POU5F1 PRR5L MCEMP1 SYTL2 MYO7A GUK1 HECW2 MAP2K4 CPD MEFV CSF2RB UBQLN1 RPL13 TBC1D1 TNFRSF4 SLC25A51 TIRAP CD53 FAM169A EMID1 AQP1 TNFRSF13B SLC45A4 FIS1 IFT74 LOC400499 FCRL6 DENND5B DRAP1 STK3 ZBTB44 HAT1 EHBP1L1 NOTCH1 CWC15 PPP1R12B NOG PRCD SIGIRR PPP2R3A FBN2 PRDX6 SLC26A8 PPP3CA ADGRG3 SRGAP1 NEIL3 GSDME DUSP5 LOXHD1 CYP27A1 FKBP8 GPR75 GPKOW CES1 MCOLN1 ATXN10 ABCB7 DCUN1D1 SH3D19 PRR5-ARHGAP8 MAP2K7 WIPF2 CPNE5 IL12RB2 TLE3 ZNF398 USF3 RPIA CPNE2 ZNF211 KLF7 NDRG1 VAMP7 FANCL DAAM2 YPEL1 PGD KLHL18 ANXA3 HDGF LGALS3 RNF175 LINGO2 ZBTB38 ANKRD50 RNF19B C19orf53 CDK8 MAP4K5 RECQL5 TMCC2 PPWD1 PRMT9 TMEM252 KCNA2 FURIN SUMF2 RPL36 PLAAT4 MCM3 MERTK MBNL3 FKBP9 XPC LIM2 ZWILCH RNF10 GOLGA4 BPGM H2AX RPS8 SH2D1A ABCC6 RARS1 ATP8A1 RBBP7 USP6NL SPTA1 ST6GALNAC6 CTSE TLCD4-RWDD3 DPM2 PGRMC1 RSU1 ADAMTS5 DUSP22 ADGRA3 AARSD1 HIGD1A PPARGC1A RAB3D UBXN2B HSPA8 CACFD1 GABRR2 CKAP4 KIF4A PPIF CAPN15 CACNA1A RNF5 LDLRAD2 ARHGAP24 SRFBP1 PSMF1 WDHD1 BIN1 SLC4A4 ZXDC GNAQ RPS27A ZDHHC2 TSPOAP1 MPHOSPH9 FBXL13 HPS1 TMEM63B VDAC3 FGFR1OP2 GCLC PCSK1N CHIT1 TACC3 TLR9 RPS18 KRT23 SH2D2A RILP ZNF486 CCS EIF5A2 PIK3R2 LONRF1 UCHL3 BTF3 EIF1 HJV EIF3D MKNK1 LRRN1 CPM TRA2A COX7C MRPL32 KEL CCDC91 MVD GASK1B CEP170 TBXAS1 TBC1D2 AGAP5 TSPYL1 SUMF1 EMC3 OSBPL5 LAGE3 CHI3L1 TXNL4A SPOPL DDX49 RPS7 ABCC2 MAT2B KLF11 SPSB3 ACSL5 CLRN1 ATG9A SLC12A9 H3C11 PFKFB3 UBXN7 ZNF208 ARHGEF12 OSBPL1A RPL7 BTG2 SP1 KNL1 RNF145 SULT1B1 ITSN2 EIF2AK1 AFF3 SPAG9 ASH2L E2F1 SMC2 ACOX1 SLAMF7 ITGB1 BAIAP2 BTN3A3 FUBP1 COCH USP12 C1RL IFT52 DSCAML1 TBL1X STX3 ELF2 EDF1 ST8SIA4 KDM4B AP2M1 AGAP1 RASGRP4 RIOK2 NONO SMAGP MARCHF8 POLR2B IFNAR2-IL10RB MCM7 YBX1 NPRL2 DYRK3 SLC38A11 RIOK1 MFSD6L SMOX ILRUN HADHA APOBEC3G RPL32 SELENBP1 DNMT1 DIP2A JAZF1 STIL KIAA0825 DOK3 DCAF11 UBL5 IGBP1 LILRA2 D2HGDH ARHGAP27 PSMC5 TMEM164 MXD1 TNS1 ACSM6 AKR1E2 TMEM272 KCNRG NET1 TMEM119 ARRDC2 TMEM109 MARK3 STXBP5 NCF4 TLR10 TPGS2 VRK1 TMEM132D TBC1D14 ZFYVE19 YBX3 KCNJ2 KLRG1 NOTCH2 GRB10 CDC42SE1 LILRA1 CSF3R ATP5MG POP7 MAMDC4 CCNI SNRPN CCL3 MNS1 GZMM REM2 HMBS PIGC H2BC17 STK11 IFNAR2 NEMF B4GALT6 HSPE1 TLR2 MYO16 TFAP2E EXOSC1 PTGES3L-AARSD1 TMCC1 MRPL58 PLD4 CYREN ZNF470 LTBR OSBP2 CSF2RA GALNTL6 MRPL10 PDZK1IP1 VAMP8 BRK1 NLRP3 TXNRD1 SLC7A5 H2AC17 YARS1 CAPRIN2 CEBPB SLC20A1 FGF13 POU2AF1 RPL37A CEP78 DEGS2 PLEKHA2 SNURF AVL9 ARMH2 POLE2 UBA52 ZNF687 ELAPOR1 CDC27 BEX4 EIF3E STOM EEF1B2 TUT7 SARNP TNFRSF9 CEACAM4 ABHD12B ISCA1 RBM3 PSMA5 MZT2A FRY LPIN1 PATL1 RAB6A PAG1 PRKCB ESYT2 CHMP4B STX7 ORM1 STIP1 RAB36 RNF135 GAS7 RGS10 RECQL CACNA1D SYNM RCL1 RNF14 ANKRD11 ATP5IF1 NHS ARVCF BCAT1 FCHSD2 TIMP2 PBX2 CD38 ZNF266 RPS10 MYADM LRR1 GPRIN3 MAP7D1 CTBS FAT4 ATP6V0C MOSPD2 SLC16A4 KL CENPI LIMS2 PAXX PLXNC1 CALHM6 GNMT TENT5C AQP9 STIMATE ETS2 DYRK1A ALDH5A1 CLNK EML6 C1R BLK FAHD1 GAB2 CALM1 SPATA31G1 UBB GID4 ZFYVE28 IL21R ZNF680 MAML1 LYST CCR1 TTC38 CLDND2 DPCD SLC6A6 CSNK1A1L POLG FBXL20 C10orf105 FOXO4 RNASET2 UBTF SPI1 MEGF11 SLC25A5 JAKMIP2 KIF13A VPS51 SOCS3 RPL23 PHF24 WDFY4 SMIM30 SH3BP5 ZDHHC18 TANK ABCA1 FADS3 ERMAP HSP90AB1 MT2A SLC6A9 CYB5R3 ADGRG5 CBLB ZNF451 PDZD9 COL9A3 MAPK13 IL1RN RASSF1 EOMES C12orf75 COL6A2 CFLAR SH2D1B PEBP1 CARD11 TLR1 CPT1A MYRIP GIT2 SF3B6 STIM2 PLEK2 NKG7 IL10RB DHRS12 PAK2 DMTN SKA3 RHBDD1 NDUFA6 SLC15A4 LRRC37A3 DUSP6 PROM1 SRSF8 HIF1A ELAC2 IL10RA QKI MAP3K7CL ZNF28 HAVCR2 SLC22A1 CREG1 RBM17 OR2W3 CEACAM3 PAX5 TSTD2 TCP1 MBOAT7 TMEM45B VMP1 SEMA4A CARM1 MAN1C1 FKBP1B RETREG2 YPEL4 CHI3L2 SYNCRIP TBC1D9 CCDC7 SEC62 KAT6A SLC14A1 SMIM1 TAFA2 E2F2 ADGRE2 CASP8 SYNPO RPL35A TERF2IP MRC2 SLMAP NSUN3 C5AR1 RPLP1 DHX34 RPS16 IRAG1 MMP25 VSIG4 H3C12 ARMCX2 NDE1 PLB1 KLRK1 NOP56 SPEN RUSC2 NTAN1 TMEM132A EZH2 MRPL51 PRPF39 UNC45A SOD1 TBC1D22B AKAP7 PLCG2 GADD45GIP1 RPS29 ADRB2 ABCB1 COPS2 M6PR CR1 SPECC1 HEBP2 ERAP2 KDM7A IGF2BP2 TRIB1 RUNX3 AGRP SIGLEC14 RPGR NT5M B4GALT5 ELOB SSBP3 RHOB BAZ2B CDC7 PDE6C CD180 MDH2 ENPP5 CCDC88C TNFRSF13C RPS28 C1orf162 RFX2 ETFA DHRSX KRABD5 PIGQ MRPL21 SLC12A1 EPHB1 RNF182 DPP3 ZNF674 SMPD4 HNRNPH1 MPZL1 RPL28 MMD TCN2 PDCD4 BCL2L1 CDH23 NHSL2 BRIP1 RPL11 HNRNPM SVIL HLTF TSEN54 LILRA6 HTRA1 TRAK2 MTF1 CNR1 PRDM4 SMG7 ARL4C SIRPA CISD2 HDAC4 RPL36A-HNRNPH2 CC2D2A DTL ACVRL1 CA2 TFDP1 LARP4 ILF2 AMPD3 SFRP2 AMFR SNX15 CYP4V2 MRFAP1 DOCK5 CCDC122 SULT1A1 NDUFB2 MDM4 HS3ST1 ARHGEF37 ERV3-1 FNTA TOX MARCKS GZMH PIK3R3 RPL10 GSE1 SLC1A5 THRB KAT2B PRSS23 MTARC1 XPNPEP1 SLC4A10 VDAC1 C6orf62 MPPE1 LOC124903372 INPP5K CRK RGL2 KARS1 USP11 LASP1 CLDND1 TMEM121B GYPA PI4K2A ABTB3 NR6A1 SEMA4B CALML4 SASH1 SLC9D1 RAP1GAP NCAPG KLRC1 BATF UQCRB ITPRIPL1 MAF1 MTREX F11R ACSL1 PDK4 ERGIC1 KIAA0232 BET1 GPLD1 ST13 ALDH1A2 CAMK1D YIPF2 CCT2 HAL CYTH4 DDB2 ADAMTS1 BTN2A1 TMC5 CCR5 PLEKHA1 CCNA2 NEIL2 STS CELF2 LRRCC1 CD177 PRKAG3 CDPF1 C5orf58 TXK TSPAN5 CREB5 SRP14 NUFIP2 SCRT2 SESN3 SCN3A F2RL2 FAM90A1 FGFBP2 GIMAP7 CD83 PIGX SUPT20H CHST15 STRAP DNAAF11 DLG5 ARG2 TIMP3 TFDP2 GATM SNRNP40 RBM47 ATF6 BBOF1 GPS2 TSR1 UBAC1 ZNF333 MYH10 TNFRSF1A KLRC2 ZNF274 CRAT ZBTB1 CD2 B3GNT5 ATP5ME HNRNPDL IL23R STRADB CHST2 GOLGA7B ATP5PD CRYZ PHETA1 ZNF23 GPX2 C3AR1 PTAFR H2BC7 HNRNPA1 FAM53C PLXNA2 RHOC SEC14L4 AJM1 FAM184B F5 INPP5A ACADVL PIAS1 GSK3B PSMC2 OPTN GIMAP6 ERGIC3 TSC22D1 ALOX5 IRS1 NEDD9 CLEC4C RANBP9 RPL17 ATP5F1E RPA1 HECTD4 MIIP ABCF3 UBFD1 H2BC15 MCM4 SGO2 CPSF7 LAMB1 HAPSTR1 CCDC51 PADI2 PPME1 RRP1B PA2G4 NUSAP1 HFE HLA-DOB NAIP ASPM SDK2 SAMD9 IFIT1B MOCS1 KRI1 TOMM7 PPP1R18 MYBPC3 TECPR2 GLRX5 H3C7 CCL5 SELENOS RALGPS2 AHCTF1 GNLY BACH1 NCAPD3 PRMT7 DSTN NCF2 CEP19 HMGN2 POLR1F LAIR1 PPOX C5AR2 TMIGD2 TMPRSS9 CCDC15 TMCC3 NADK2 SHOC1 SLC8A1 TSPAN17 GTF2H5 NCK1 UROS NOLC1 SLC35D4 TNFRSF10C PTGER3 RAF1 FEM1A AGO4 RBM23 SVBP SWT1 RHOF DHX30 CEP83 B2M C6orf89 CBLIF PARPBP TXNDC16 NUP133 RPL12 GALNT5 CD8A PPP4R4 USP28 AK1 SLC25A6 ASCL2 RFFL LMTK1 GATA3 SEPTIN9 NMUR1 HK1 TRIM58 CCT8 ABCC4 PET117 GPR146 RASSF2 SAV1 MAPK14 TSPAN3 ATP8B1 CNTN2 R3HDM4 CEP57L1 RUNX2 PTPN22 MAP3K3 PLVAP ARAP3 IFNAR1 TBC1D5 BCL11A ABCB10 BLTP3B OSBPL10 GCAT NODAL STMP1 CLIC2 SNCA ADAMTS2 PLIN5 PCNT CMAS DGAT2 UBE2F PRR5 ESCO1 SETD7 CCDC30 SYNE3 UBAP2 PNP FNDC3B SLC11A1 CDC37 CD40 METTL18 TEX35 CAPN5 ZBTB34 RMC1 ANTXR2 ST6GALNAC4 HENMT1 RALGAPA2 CHPT1 F2R ASPRV1 CEP192 DENND5A CXCR2 P4HA2 EIF3CL SAE1 NLRP6 TIGD2 MAP3K19 MYL6 MAP3K2 CLEC16A RPL37 MYBL1 FLACC1 MON1A CCDC14 CTSW STAMBP REXO2 CFAP126 NADK UBE2H GID8 BEND4 ZNF700 PROK2 XPO6 ZNF746 IHO1 FECH FAR2 NLRP2 GOPC DNAJC15 SPON2 GFUS CSGALNACT1 PTGER2 UAP1 NFIL3 TP53I13 MYH11 G3BP2 TBC1D25 PPCDC HIPK3 FLOT2 KLRB1 FRAT1 KNTC1 FANCI TREM1 ZCCHC14 FCRL1 SLC39A1 MAB21L3 HOPX ANK1 SEPTIN1 PGS1 WWC3 TCEAL8 CIZ1 CMTM1 ICAM4 DNA2 ZNF569 CCDC167 TREML2 SSH2 TMEM9B H2BC6 VANGL1 PRR11 DENND2D ANXA6 SLAMF6 SEL1L3 PITHD1 LGALSL H1-6 MXD4 SLFN14 TLCD4 IRAK3 BABAM1 HSPBP1 MFSD2B GIMAP5 GMPR JRKL RIT1 RBL1 COMMD7 CENPE APEX1 TESC SPATA1 METAP2 VPS16 DNAJC3 TMEM183A OLFML2A GPX1 FAM50A KIAA0040 PAGE2B ABCF1 NRIP2 COL4A3 NFATC3 KATNBL1 ADA CD300LD CMKLR1 STAT5B NCAM1 SURF1 CASP3 PRSS8 MOXD1 NUCB1 GDPD3 CEBPZ NQO2 HBZ RCN1 DZIP3 HDDC2 GPR27 RPS3 HBD SYN3 ZER1 PLCL2 NUDT1 RPL30 TTC14 DENND10 SERPINA1 SETD3 HBB OAZ1 ROGDI CAVIN2 AP4B1 RPS23 B4GALT4 TMEM158 RPL23A ESF1 TLR6 ZNF516 XPO7 ACSL6 SERTAD2 ALDH2 LOC102724200 RBX1 ZNF814 EID1 STAT4 RSPH14 DHX16 HSPA6 ROPN1L FAM168A MATN2 RPS17 ARHGEF6 C3orf62 PLRG1 MARCKSL1 BIRC2 KCNE1 GUCD1 POLA1 LLGL2 MAP2K3 HP1BP3 MRPL41 SWAP70 TIGIT CLCN4 DISC1 TMTC1 C6orf163 HEPACAM2 TRPV5 RPS15 SIRPD PREP TIAM2 PDHX CSTF2T FLOT1 ZNF184 S1PR3 CD226 MTX1 AIDA HCAR3 CYRIA RAP2B TROAP TLR5 SLCO3A1 PYCR2 ACTG1 GRK3 MATK NAPA GUCY2C RALGDS RPL39 MIMS2 SLC38A5 BASP1 FTL FKBP15 TIFAB HBA1 COX7B TCEANC SEMA6B FAM174B LBH ZNF18 ZNF860 CMTM8 EPS15L1 SMCR8 RNF125 EGLN1 PDLIM7 ARL6IP1 NCR1 MPP1 TMEM181 CPEB4 GSPT1 KATNIP EEF2 MTNAP1 MARCHF2 TLR8 GLT1D1 WDR45 PPP2R2B RPS3A KDM6B CD22 CCDC66 SPINT1 RAB2B MXI1 KANK2 BTBD19 LCN10 DTHD1 TMA7 ZFP92 UBE2R2 MANSC1 VCAN HSP90AA1 OPA1 DYNC1I2 DBN1 TANGO2 PGM2L1 DDAH1 ORMDL1 TRIM25 RNF141 LILRA5 EIF2A TOMM6 POC1B TRIM13 MSL1 LAMC1 GYPC ITGAX LILRB3 MRPS21 KLC3 ZNF831 CREBL2 CCDC13 TNFSF14 EMC2 GPX3 TUG1 SCIMP RSAD2 PTPRJ STRN4 UBALD1 PIGK PNCK NEK1 TBCD CAMKK1 ZMAT2 VPS26B CFAP92 WDFY2 BNC2 CUL4A DRAM1 RPS21 SMIM13 MRPL36 RPS14 STK35 CD300LF NDUFS5 CD19 PLXNB1 BLMH ZNF341 EIF3B GABARAPL2 SHISA4 GFI1 QARS1 CHST11 RAB31 COQ5 LRRN2 PTRH2 KLF8 SNRPE DUSP2 ARAP1 POLL CCR2 YOD1 ST6GALNAC3 METAP1 UTP4 FAU PTBP3 PRMT2 GIMAP2 LRRC14 BAG6 TRUB1 THYN1 SOFU1 CAMK2G TP53INP1 TES VWCE ENTPD5 LTK CDC25B NIBAN1 TMED8 PTGDR CLK1 MRPL14 MAGED1 CDK14 SLC25A44 PPBP SNRPB2 ARHGAP9 SYNE1 IL12RB1 PGAP3 SOX6 ZNF600 ARL4A BIVM LAPTM5 GNE IFT20 SREBF1 SEPSECS NABP1 CIROZ NSUN7 SRRD RPS4X PTRHD1 RPL21 CLEC17A SLC43A1 DLGAP5 SIRPB2 PLEKHF1 ECE1 KIFAP3 UFC1 RPS19BP1 COL4A4 C1orf56 CD7 COL19A1 FCRL3 GPR107 MGAM2 C16orf54 FZD2 MICOS13 CDKL1 COG1 ADAM19 TGFA MED13L HMGN1 EIF3F FAM114A1 BRWD3 CNPPD1 CTSB RAB11FIP1 TBC1D4 GRB2 RICTOR AKR1C3 ZNF652 FBL MARK2 BUB1B IL23A TRPM6 IL32 PRKACB PRICKLE1 OST4 ABHD6 GPR162 TMEM102 ATG7 TUBB2A AGK CEP290 FXYD6 DDX5 GABPB2 CDC42BPA VTI1B PI3 CNTNAP3 PVRIG SLC22A4 OSBPL11 LGALS9B FLT3 ANKMY2 ID2 DHRS3 STRADA SLC4A1 UBL7 RPL41 ABHD15 CA4 LAT BID NSMCE4A LARP1B KMT2E RIDA RPL6 DIRAS1 UBE2J1 RRAGD FAM124B NPC1 GBP5 SYK ATAD5 HRH2 GNAS BSG KIF18A USP54 ZFAND4 LRRC4 RAB3IL1 P2RY13 PCGF5 MCAM SLC6A8 SLC30A1 IQSEC1 SLC25A39 B3GAT1 EIF4E3 CHGA MAT2A HIC2 NCOA2 MYO7B CRY1 PLBD1 SSPN HAGH EPB42 NFIX INVS VCF1 STOML2 STK26 SIPA1L2 GRINA CFAP54 APPL2 ABCG2 XCL2 THOC5 GPD1 SFXN5 FBXO9 ATAD2 IDH3G MYL4 PRMT2IP PHLPP2 SLPI USP30 ABRACL KLRF1 SPATC1L SACS LRG1 SCARA5 YIPF6 PHF7 GSTO2 KCNH2 SERBP1 INTS13 CHMP4A MYO19 NF2 CD3D TRIM38 NDUFA9 SLC25A38 IL1RAP HBQ1 ARAP2 TBC1D32 ARHGAP18 DYNLL1 SLC19A1 SRSF2 PRDM2 CDS2 UBXN6 DIAPH3 RPLP2 COPS9 HBG1 BARD1 SBF2 NAP1L4 PLEKHO2 TET2 H4C9 S1PR5 TMEM200B KLF10 NUDT5 RPL36A SAMD8 PMS1 XK CCNB1 H2AJ LRPAP1 TRPV6 RAPGEFL1 DNAJA4 PELI1 CNOT6L SEM1 FAM153A PRKCZ RLIG1 RSAD1 SLA SLC9A8 MAPK1IP1L SEC14L3 TOR1AIP2 SLC22A15 RBAK ZNF346 DCTN6 BCL2L13 ITPK1 MRPL16 TSEN15 KIF20B PELI2 GATA2 BTN3A2 RNF123 MLC1 THUMPD1 ARIH2 BEX3 BLVRB COPZ1 CDK6 N4BP1 IDH3B TFRC GPR153 THNSL2 ENTPD1 LIG3 MELK FLT3LG PCSK7 C9orf78 EBF1 DAP3 ALAS2 ELOF1 GPR65 RPS2 ZMIZ1 SNX3 SSX2IP NOC4L OSBPL2 AHSP MYOM2 POFUT4 KIF3C CHID1 SLC25A20 ZNF830 ABHD17A TPCN2 VPS37C FGR PHEX EZH1 PPIL2 DCAF12 CD160 ADCY9 BHLHE40 SLC16A5 NPEPPS SMPDL3A GCC2 RPL34 PIK3CB TRIM10 PPIA MAFF PRPF38A AKT1S1 DNAH17 XCL1 ZCCHC24 IGSF6 MZT2B TM9SF4 PVR P2RY11 LIME1 RASSF3 RBBP6 CXCR6 TCTN1 ZSWIM6 NFAT5 ZNF595 GZMA FRAT2 FAT2 AKAP10 ZNF420 AHR DHRS13 ORMDL3 RASSF6 ATP5F1B MYBPH TPT1 TAOK1 GZMK TNFAIP2 PDGFD NUP54 PLIN2 NDUFA1 PACSIN2 TMEM43 YY1AP1 IL2RB IGFBP4 LYL1 RPL35 ARL11 LYVE1 CROT CD96 MCL1 LONRF3 ECSIT ZNF438 NIBAN3 LRRC43 CLIC3 BCL2L11 LILRA4 TGFBR2 LRRC8A NDUFS6 NFIC MILR1 GJA4 POLA2 NOP16 SPACA6 RNF187 COG4 UQCRH KIF14 WDFY3 LYN ADIPOR1 BNIP3L FFAR2 SHLD1 GDF7 IST1 AP2S1 PHF21A CTBP1 MEA1 CANT1 RTL6 SLFN12L RAB7A PDCL MTA2 REPS2 SUCO ZFP36 DPY19L3 GNG7 BTN3A1 RPS12 ACKR1 MTERF1 PIM1 ASPH ASGR1 CHSY1 ODAD4 ATOH8 PBX1 GIMAP1 MACC1 TMEM229B POLQ ECH1 ATP5MJ RHOBTB3 ESPN MKRN1 HBA2 AURKA AVIL SLC25A37 RPS24 AP3S2 NCOA1 NDC80 GPM6A ADAMTSL4 TBC1D31 CASP5 CEP63 RNF11 NRG1 RALB TSPAN7 KIAA1586 RPS27 BANK1 CD99 LPXN DOLPP1 ZNF608 ZBTB47 ZNF397 SOCS2 MINDY1 MACF1 ATP5PB CYP4F12 FYN HBG2 ADAM28 HSPH1 LRRC25 TIMM13 LIMK2 MYG1 PLIN4 COMMD6 HYCC2 CERKL VCF2 MARCHF1 KPNA3 PRF1 AMN1 KIR3DL1 SELENOK BMAL2 SH3GL1 CLMN S100A11 ATP10A SLC12A6 LSMEM1 RAD23A PTPRE XBP1 NUP107 RMDN3 E2F4 TFIP11 RCOR1 TMLHE EPB41 RPL17-C18orf32 KLRC3 TG CFAP70 TTC39B ALAS1 IL1R1 ODC1 RPS15A ACSS3 ZAP70 CDC16 TMEM88 SMIM10L1 SEMA4C CCAR1 NUCLEOLIN CBL HCK IKZF2 ANGPTL1 UBE2D1 P2RX5 ANKH CPSF6 HSD17B13 LCK PABPC4 ACP3 DMXL2 TMOD1 PCDH12 PRDX2 CYB5R4 COMMD3 KDM3B CDYL RGCC GPR37L1 COX7A2 CDC34 HRAS RIOK3 C1QTNF7 SDC3 CXXC1 PFDN2 CYGB ANKZF1 FASLG PODXL MEIS1 ATP5F1A FCRL5 MOB2 PTMS ASPSCR1 ERH KIAA1191 RNASEL FCGR2A MOB3A MAPK3 RAP1B C11orf58 CSF1 STK4 ALDH6A1 APEX2 BOLA1 CD27 MACO1 AP1G1 IARS1 H2BC26 NOL7 ERBB2 CPQ PDZD4 C18orf32 BHLHE41 MAP3K21 IFNGR2 PRDX5 HMGN3 NPIPB2 IL40 CXCR1 GYPB PRKCH MYBL2 PDCD10 GNAT2 FHDC1 LAX1 RANBP10 TMEM154 SLC25A42 PINK1 MTERF2 CA1 NPM1 COL18A1 MKI67 VPS52 SDHA BNIPL ZNF641 RPL31 MAPK1 TGFBR3 EIF3K POLR2I RBMX LDHB SMIM24 DCAF6 PRRG4 DSC2 TPMT PEDS1-UBE2V1 PTPRM LGR6 SIRPB1 CCDC18 APBB1IP USP20 CARD19 FCRL2 TBCEL TIGD3 GARNL3 CDKL5 ATG16L2 RNF115 DDX17 TMEM263 INKA2 TFR2 QRICH1 LNPK KLRD1 RPL27A KCNH7 HDAC6 NCOA7 BLNK NPRL3 VPREB3 PIP4K2A RPS11 MOAP1 GZMB H2AC4 JTB RBM8A NGDN FNIP1 PTGES KLRC4 APH1B KIAA0513 NSD2 TAS2R40 SKAP1 E2F3 MACROH2A1 SHC3 RBM38 ARHGEF3 PLAU MINPP1 PNRC2 PSMB1 GNA12 KIAA0319L SLC18B1 IL6R TPRN ATG10 TRPS1 PPP2R5B IL1B PPIE GIMAP1-GIMAP5 PHC2 CMTM6 PFDN5 ZNF302 TMEM217 ANO10 PHOSPHO1 PILRB REL NINJ2 GNAL FAXDC2 ALPL EPRS1 F2RL1 NSFL1C RIPOR2 ARHGAP26 TSPAN18 RPS13 H2BC12 PTPA RPS20 MYO6 TMEM120B RSL24D1 TCEA1 P2RY14 TSPEAR MIDEAS GPR171 USB1 TAB3 TMEM86B RBSN MAP3K20 IL18RAP GPATCH2 LIN7A KIF21A FCGR2B XPOT OSMR EIF3A TEK MPC2 PDGFRB CPPED1 GK DENND4A RC3H1 ZCCHC17 DCBLD1 NUCB2 BMF SMC4 COP1 ANGPTL2 PLEKHG1 HBM SMIM5 DNAJC6 FBXO7 BAG1 BTLA NTNG1 MAK TC2N GFOD1 ATXN1 PAIP2 CFAP58 SERF2 ISCU ENTPD7 GSTK1 PANX2 DIP2B RRN3 CNR2 TNFRSF21 HSD17B10 PCDH1 PTEN BAIAP3 RBPJ FCRLA SPIDR H4C5 SACM1L MCM9 RAB1A LPL SLC9B1 ANXA11 N4BP2 GNG11 PLXDC2 HSPA9 EVL PPP2R5C ADGRG1 DNM1 NSMCE3 TPK1 KLHL5 BCL6 PLPP5 SPTB DNAJB2 ARB2A ANP32B LITAF PTPRB SRSF7 HNRNPA2B1 MEX3C TLE5 KLC1 ABCB6 ACADS STK39 ABCG1 ARHGEF40 UTP3 CCDC124 ZNF141 RPL5 UPB1 CDH1 KLF1 KCNS1 TSPAN16 MRPL2 MKLN1 CLEC5A B3GNT8 ELOVL6 RELT TBX21 GRIP2 RUNDC3A AP2A1 NHLRC3 FUNDC2 SYMPK ADAMTS10 PPL KIF27 CD79A ITLN1 TDRD9 RPL3 SH3GLB2 DTX3 RPL26 COMMD4 LAIR2 HCAR2 MLF2 PRMT5 SLC26A2 SEC11A GPS1 CTNNAL1 PPP1R3B C1orf115 SAMD3 KAZN COPS3 CYP1B1 NUDT3 NUAK2 PKD1L1 RPL8 PYHIN1 NDEL1 TADA2B AFDN IL13RA1 GOLGA8N ABCA5 USP47 FAM151B ADCY4 TSPAN32 DENND3 TAL1 ACHE UBE2O H2BC9 SHARPIN PDE4D HVCN1 RPL22 GPNMB H3C10 YWHAQ JSRP1 NEK6 LCP2 RPS25 LRRC75A TLE4 ASCC2 AGBL5 SLC45A3 NANP EIF3L NRBF2 APOBEC3C DCST2 SORL1 NUMB SMAD7 FRMD4A FAM117A PSMD2 PPM1A RPL29 HIP1 EIF5A RHAG RPS19 HEMGN MYL6B AGO1 TARS1 PLK3 SERPINF1 RPL7A SLC6A19 DDB1 CCL4 ZMYND8 ZFAND1 RNF24 IL1R2 KIAA0319 PGGHG MS4A1 TUBA1A ST8SIA6 DNAJC1 TXLNB CCDC78 ZNF721 IFI6 MAP1LC3B2 ATG16L1 RNF111 TGM2 NCALD ZMYND19 RPL10A SIAH2 AOC1 TREML4 ZCWPW1
Column: Table_1.XLSX-Supplementary_Table_3-Supplementary_Table_3_Differential_expression_of_transcriptomic_markers_after_weight_loss_in_the_diet_group
Caption: where circulating neutrophil numbers accounted for most of the increase in WBCs (Figure 2; **Supplementary Table 1**)  Click here for additional data file

Paper: PMC6511813 (part 1 of 2)
